Paper: PMC9597957
Source: Rummagene, which extracts columns of genes from supplementary tables. Genes are given as human symbols even where the study used another organism, and not in the table's order.

Column: 13045_2022_1373_MOESM1_ESM.docx-2-Predicted_HLA_type
Caption: in pancreatic ductal adenocarcinoma (PDAC) largely due to lack of knowledge on immunodominant antigens [**1**]  Additional file 1: Methods, Supplemental Figures S1–12, and Supplemental Tables S1, S3–5
Genes (12): IGF1, TFIP11, TRAPPC11, ZMYND11, CTNNBIP1, CKS2, TRRAP, MYL12A, ACBD3, ORMDL3, LAMC2, WDR82

Column: 13045_2022_1373_MOESM1_ESM.docx-2-Sequence
Genes (8): LAMC2, LAMB3, COL6A3, ICE1, ELOVL1, DYNLRB1, RASAL2, MYH9

Column: 13045_2022_1373_MOESM1_ESM.docx-3-Gene_names
Genes (5): HBD, TMSB10, FGA, VIM, H1-2
